Paper: PMC7688947
Gene lists read by software from the paper's tables and supplementary files (Rummagene). Names were converted to human gene symbols, whatever the organism studied; row order is not kept.

Column: 41394_2020_Article_359.nxml--Neurological_LOI
Caption: Eighteen people were screened and **1**  DemographicsT3T8C6T1T4C4C5T9C7
Genes (6): C7, CD4, SLC25A5, C5, C4A, C6
